Gene lists read by software from the paper's tables and supplementary files (Rummagene). Names were converted to human gene symbols, whatever the organism studied; row order is not kept.

Genes (64): BCL6 CCL5 CCR7 CD2 CD274 CD3E CD4 CD40LG CD69 CD81 CD8A CGAS CSF2 CSF3 CTLA4 CXCL10 CXCL8 DDX60 DHCR24 DHX58 FOXP3 IFIH1 IFNA2 IFNB1 IFNG IFNLR1 IL10 IL10RB IL12B IL1A IL1B IL2 IL27 IL4 IL6 IL6R IL7 IRF3 ITGAM MAVS MDM2 MYD88 NLK OCLN PDCD1 PTPRC RNF135 RORC SLC10A1 SOCS1 SOCS3 STAT2 STAT3 STING1 TBK1 TICAM1 TLR2 TLR3 TLR4 TLR5 TLR6 TNF TOMM70 TP53
Column: 41598_2019_48867_MOESM1_ESM.xlsx-64_genes_sequences-Supplementary_Table_S1_Predicted_sequences_and_cloned_sequence
Caption: (46.9%) sequences were identical to the actual cloned sequence (Fig. 2a,b, and Supplementary Table **S1**)  Dataset 1

Paper: PMC6710255
